Paper: PMC3459953
Source: Rummagene, which extracts columns of genes from supplementary tables. Genes are given as human symbols even where the study used another organism, and not in the table's order.

Column: pgen.1002894.s003.xlsx-Table_S2_Exome_variants-Unnamed_3
Caption: all overtly deleterious mutations identified in among the 33 individuals sequenced is provided in **Table S2**  Overtly deleterious variants identified by exome sequencing. aGenomic position (chromosome_nucleotide) of the reference nucleotide for each variant provided relative to human geneome reference assembly GRCh37 (hg19). bReference nucleotide sequence. cAlternate (or variant) nucleotide sequence detected by exome sequencing. This variant list has not been extensively validated by Sanger sequencing and may include sequencing artefacts. dPredicted consequence of variant relative to ensembl transcript provided. Only variants with an overtly deleterious predicted consequence (i.e. stop_gained, frameshift_coding, complex_indel or essential_splice_site) are included in this list. eNumber of times variant detected among exome data from 33 individuals. Only those variants present in fewer than 10/33 individuals are included in this list. fNumber of families in whom variant was detected. gNumber of times variant was detected in an individual who also carried a FANCC or BLM mutation. hPredicted position of alteration relative to protein associated with ensembl transcript. iPredicted amino acid change (provided for SNVs only). jdbSNP IDs for previously identified variants co-ocurring at the same variant position (not matched for nucleotide change). Variants with dbSNP references were filtered from this list with the exception of variants in known breast cancer genes (i.e. BRCA1, BRCA2, ATM, CHEK2, BRIP, PALB2 etc.) or variants reported in the HGMD public database. kOther existing variation IDs, primarily from the HGMD public database.(XLSX)  Click here for additional data file
Genes (468): PTEN OR5M3 SELP TP53AIP1 APOC3 EEIG2 GDAP2 CHMP4C BTN2A1 KRT76 ATG101 HIP1R DCAF8 TNNT2 CFAP91 LIG4 PTGER3 MUC16 C3orf18 HRNR MICAL2 KIAA1586 ZNF528 CR2 AMBN NRP2 PDCD1LG2 CWH43 MST1R SLC5A4 CCNQ METTL17 UTP20 PABPC1 SLC22A14 ZAN MTNAP1 ZSCAN32 KIDINS220 OOEP OR8I2 DHRS7B AMPD1 RANGRF KRTAP29-1 HSPA9 ASB15 PZP TPTE2 AP3S1 OR51G1 CEP78 PCSK5 ENTHD1 BRCA2 G6PC2 LMO7 SAXO2 TAPBP FAM86B1 CCR5 ZNF83 PRKG2 OXT OR2W1 FGG C12orf60 NUDT6 ESR1 GMPR DHRS2 ISL1 ERP27 ZNF208 ABHD15 DRC11 C8orf34 FETUB OR52N1 SMAP1 HLA-DPB1 ATG4C USP49 SLC25A17 TMTC1 KRTAP1-5 ARL13B PSMA6 ITGA2 SLC4A5 KRTAP4-1 PPP2R2C NEBL A1BG CLEC16A MFSD6L TIGD6 TIA1 SLC5A10 GARIN6 ZDHHC18 DNAJC28 FAM111B AFP GEN1 C4orf50 FGF11 FASTKD1 KCNMB3 PCDHA3 GRP UBE2W C20orf202 TRPA1 CALHM2 RHOC MFF ZNF491 GPRIN1 TPD52L3 BUB1B ABLIM1 STK32C SAMD9L SRCAP SERPINA10 CKAP5 NECTIN1 POLR1B SART3 DONSON TOGARAM2 KLK10 MICU2 APLF DDX54 OR4C5 TCN2 ARFGAP3 OR51T1 AGXT2 LTBP1 NDUFV2 TUBA1C BRME1 PNLIPRP3 CCDC7 PAN2 CARD6 ADAM33 OR1J2 ACIN1 GRAMD2A AGAP1 AFMID SACS ALOX15 BTN3A3 NPHS2 OR8B3 MYO6 DARS1 MGAM VWA7 CIMAP1C PDE4DIP STAC3 UGT3A1 TDRD6 PDIA5 APOLD1 TF HSD17B2 CASQ1 STRADB MYH11 FANCC FAM120A GCNT3 GARIN2 SNRNP200 STYK1 HTRA4 MRO NIN IFNK FCRL5 SI STX2 CELA1 RAP1B SKA3 DNA2 DNAI3 TGM4 SHISA5 KRT75 MAP3K15 AGAP6 FKBP7 WRAP73 ZNF527 NBAS HAUS3 PPIP5K2 WASHC3 OR2G3 CCDC121 MSR1 TMEM144 C10orf53 CATSPERG RFT1 H6PD HLA-A ADGRE2 CCDC157 PTGS2 RHCE CABP1 SMOC2 H4C2 GPRC6A OR4M2 STK10 SSR2 CABIN1 C5AR1 KRT25 TXNDC2 PGAP6 ARNT SAMD4A ABCA5 CHPT1 KDM2B ZNF717 COL6A2 ZNF254 COX18 OR13C5 GPRC5C PRSS48 LTV1 TMEM91 TUBAL3 RASSF6 OR52D1 SANBR CNGB3 CHD1L USP13 KRT12 SLC6A8 PRR14L APOA1 LRRTM1 GPSM1 CYP2D7 LONP2 CYP2D6 ETV2 KRTAP4-8 SAMD9 ZNF790 SYCP1 FAM3B PTH1R MSH3 CNGA1 TMPRSS11B ASAH1 MSS51 NPIPB7 OR4C3 MEP1B SFXN2 TRIP12 SRSF7 LTK OSBPL1A HOXD12 ZNF667 DNAAF4 NRIP3 GPR35 ZMYM6 VCX2 RIPK3 P2RX2 JAKMIP1 OR8B8 TOMM20L CYP2F1 OR2G6 ADCY6 SAMD11 ASGR2 CACNA1E CEP170 NRXN1 C19orf44 GIGYF2 SAXO1 CHD1 ENO3 PRKRA PAPLN USP45 LOXHD1 KRTAP13-1 TSBP1 GNLY TAS2R46 ZSCAN22 SLC66A1 COPS7A DCHS2 GSTA5 MICA EFCC1 MFN2 UGGT1 CEP70 PLXNA1 GJA9 ANKRD30A OR5B12 EXO5 CAPN9 PI16 OR7C1 PATJ BLM GPR162 OSBP RHOBTB3 ERAP2 TAS2R43 OR9Q2 GJB4 FLG2 EXO1 DPH5 RXFP4 SULT1C3 PCDHB14 AKR7L ZNF772 C4B SYT4 OR2C1 HNRNPU OR2M3 ZRANB1 ROS1 PLIN4 CRYBA4 TLR5 GIMAP7 FAM151A WDR35 PDE11A SCUBE2 PABIR3 COXFA4L2 TKTL2 NLRC5 RELT OR5M10 OR2V2 SCARA5 DSC2 CD33 ZNF439 IRF5 CHRNG CASP8AP2 HTR3A KALRN KRTAP5-10 CCDC39 MUC20 C9orf152 CTBP2 MTMR6 ZNF880 DENND1A POT1 PARD6B GRIN3B MBD6 SPZ1 CDH7 MOGAT1 TMX3 GLP2R IFFO1 CCDC178 NOXO1 FANK1 EPB41L4A ASB8 PRAMEF4 MUC6 FANCD2 NAGK CCDC191 ZNF223 PRAMEF12 OR2T1 XIRP1 CHST5 PRNP PRR21 DNAJB13 MTRFR ATP13A5 TPH1 MLLT10 DMD LAMA3 RBMX CNKSR1 ACTR1B ANKRD13A HIPK3 PPFIBP2 POLR3K L1TD1 LLGL1 PABPC3 PASK PNPLA7 KRT36 FANCL FSTL1 CYP2J2 FYB2 KCTD18 BMP2K OR51B5 DBH FLG LAMB4 CARS2 NLRP13 TMPRSS13 SLC6A13 ZNF852 TEX15 STK33 ZNF343 C1orf141 CCHCR1 MANEA CARD8 DNAH7 FMO2 HELB ADAM2 PRSS3 PAXBP1 TPTE CORIN BRPF3 CD1B FUT5
